Paper: PMC6567574
Source: Rummagene, which extracts columns of genes from supplementary tables. Genes are given as human symbols even where the study used another organism, and not in the table's order.

Column: 13075_2019_Article_1923.nxml--Unnamed_0
Caption: A total of **1**  Descriptive statistics for included biomarkersBiomarkerA2MAATB2MC3Factor7FibrinogenFRTNsICAM-1IL-1raMCP-1MMP-3MMP-9SCFTIMP-1sVCAM-1VDBPVEGF
Genes (12): TIMP1, MMP9, VEGFA, A2M, B2M, KITLG, IL1RN, C3, MMP3, CCL2, GC, SERPINA1
